Paper: PMC4130592
Gene lists read by software from the paper's tables and supplementary files (Rummagene). Names were converted to human gene symbols, whatever the organism studied; row order is not kept.

Column: pone.0104662.pdf-1-Marker
Genes (10): ALCAM, CD14, CD34, CD44, ICAM1, MCAM, NT5E, PECAM1, PTPRC, THY1
